Paper: PMC7959763
Gene lists read by software from the paper's tables and supplementary files (Rummagene). Names were converted to human gene symbols, whatever the organism studied; row order is not kept.

Column: Data_Sheet_1.docx-1-Table_S2_Primer_Sequences_for_qRT-PCR
Caption: data. The basic information of the dataset included in this study is shown in **Supplementary Table 1**  Click here for additional data file
Genes (8): LGR5 PLAU PTGDR BMP4 IL1R2 GZMB CXCL3 GAPDH

Column: Data_Sheet_1.docx-2-Table_S3_The_7_genes_in_prognostic_model_in_training_cohort
Caption: data. The basic information of the dataset included in this study is shown in **Supplementary Table 1**  Click here for additional data file
Genes (7): BMP4 PLAU PTGDR LGR5 CXCL3 GZMB IL1R2
